Source: Rummagene, which extracts columns of genes from supplementary tables. Genes are given as human symbols even where the study used another organism, and not in the table's order.

Genes (133): TP73 NKX2-2 NEUROG2 OTX1 NKX3-2 SOX11 FOXJ3 TRIM28 ESRRA SOX4 PHOX2B DMRTC2 DMRTA2 RUNX3 BARHL2 RARG LHX9 ELF1 SOX9 JUN HOXC12 OTP ZNF219 MYBL1 TCF4 IL6 PTEN NFATC1 RFX5 REST E2F4 SRY RELB BHLHE40 POU4F1 HIF1A TBPL2 FOSL1 TCF3 HOMEZ AP5Z1 IRF6 CTCFL PITX1 IRF4 MEIS2 FLI1 PITX2 NR2F2 SOX5 LHX3 HOXC10 FOXD1 POU3F1 LHX2 E2F3 ZIC3 HNF4A ZIC4 NKX2-5 RUNX1 IRX2 MXI1 SOX7 SP8 PAX6 SOX8 BARHL1 TCF7L2 E2F7 HOXD9 SRF GLIS3 TEAD4 CTCF FOXO6 OTX2 KLF15 DMRT1 GLI2 NKX3-1 PRRX1 HSF1 FOXP3 NANOG ESRRG SIN3A FOXB1 GFI1B TRIM63 ZEB1 BSX ZSCAN4 GBX2 SOAT1 NFIA MEIS3 POU4F2 NKX2-4 DMRT2 ATF5 RAD21 ZIC2 ETV5 ALX1 HOXD12 FOXP4 GATA2 BCL6 LCOR PKNOX2 HBP1 NEUROD2 NEUROG1 HOXA5 GLI1 ZIC5 IRX3 POU6F2 RELA SCX IRF3 LMX1A SOX1 HOXD13 NFIB DMBX1 ZIC1 LHX5 CEBPZ GFI1 TEAD1 TP53
Column: 41467_2022_28659_MOESM5_ESM.xlsx-TF_categories-TF
Caption: Out of the 598 FRSs, we observed 5**2**  Dataset 2

Genes (98): NKX3-1 SCX IRF4 ESRRG RAD21 SOX1 SOX7 RELA ZIC2 ZNF219 HSF1 SOX11 NANOG DMRTA2 NFIA RFX5 ZIC5 GFI1B CEBPZ OTX2 RARG IL6 GATA2 TEAD1 NKX2-4 KLF15 DMRT2 NFATC1 GBX2 NEUROG1 TBPL2 MEIS2 HOXA5 LCOR BHLHE40 SOX5 FOXO6 TRIM63 BCL6 RELB TEAD4 FOXD1 HBP1 IRX2 TP73 BARHL2 MXI1 SOAT1 TCF7L2 FOSL1 ELF1 GLIS3 ETV5 LHX3 TF PTEN DMRT1 CTCF FOXB1 IRX3 E2F7 TP53 MEIS3 PAX6 AP5Z1 ZIC4 NKX2-2 E2F3 ZSCAN4 GLI1 ZIC3 TRIM28 BARHL1 SIN3A PITX1 ESRRA FOXP3 HNF4A POU4F1 FOXP4 ATF5 ZIC1 FOXJ3 CTCFL REST TCF4 JUN NR2F2 IRF3 SP8 ZEB1 POU6F2 GLI2 POU3F1 NKX2-5 HOXC10 SRF OTP
Column: 41467_2022_28659_MOESM11_ESM.xlsx-Fig_4-Fig_4a

Genes (44): TP53 IRX3 IL6 ZEB1 BHLHE40 TCF4 FOXB1 TP73 MXI1 TCF7L2 TRIM63 TRIM28 SIN3A ESRRA HOXD9 CEBPZ HOXD12 IRF4 NR2F2 RFX5 ATF5 RUNX1 IRF6 REST MEIS2 KLF15 SOX11 MYBL1 RELB ZIC2 RARG HOMEZ ZIC3 TF ZIC5 GLI2 TEAD4 RELA GFI1B DMRTA2 NEUROD2 PAX6 HIF1A PTEN
Column: 41467_2022_28659_MOESM11_ESM.xlsx-Fig_4-Fig_4b

Paper: PMC8938438
